Paper: PMC2811727
Source: Rummagene, which extracts columns of genes from supplementary tables. Genes are given as human symbols even where the study used another organism, and not in the table's order.

Column: pone.0008910.s004.xls-Sheet1-Unnamed_3
Caption: **Table S3**  Complete candidate inner ear COUP-TFI target database. Genes are listed in decreasing rank order. MC = HMM match within a most conserved UCSC site, >0.3 = HMM match with a conservation score greater than 0.3, >0.7 = HMM match with a conservation score greater than 0.7.(0.06 MB XLS)  Click here for additional data file
Genes (157): AAAS, ACOX1, AHNAK, AK1, ALDH1A1, AMPD3, ANKRD1, ARL2BP, BLMH, BMP7, C1QA, C1QC, CALB2, CASQ1, CCN1, CD83, CDCA7L, CDK2AP1, CDKN3, CEBPD, CHD4, CHD8, CHORDC1, CIDEA, CLDN1, CLU, COL1A1, COL6A1, CRABP1, CRISP1, CRYM, CTBP1, CXCL12, CXCL5, CYP51A1, DBI, DDC, DDIT4, DDX18, DDX3X, DHX40, DLK1, DNAJC3, DOK1, DPEP1, DR1, DUSP1, ECHS1, EIF4B, ELAVL1, ELN, ELP3, ERH, FABP7, FKBP5, FOXK2, FOXO3, GJB2, GNAI2, GPANK1, GPX3, H2AC11, H2AC12, H2AC13, H2AC15, H2AC25, H2AC4, H2AC6, H2AC7, H2AC8, HMGCS1, HNRNPDL, HSD17B11, HSPB8, IBSP, IFNGR1, INPP5D, IQGAP1, JUN, KCNA5, KLF9, LDLR, LTC4S, MACROH2A1, MAN2A1, MBTD1, MCM5, MGP, MMP14, MRPL45, MYADM, MYBPH, MYL4, MYOZ1, NBR1, NCAM1, NDST2, NDUFB6, NEDD9, NEFL, PDCD6, PDGFRA, PER1, PFKM, PHYH, PPIA, PRKCQ, PROS1, PRRX2, PSAP, PSEN1, PTGIS, RAMP2, RAN, RASA4, RBL2, RBM8A, RBP1, RELB, RNF13, SAT1, SCG2, SDC1, SEC14L1, SESN1, SFN, SLC25A1, SNAI2, SOD1, SPARCL1, SQLE, SQSTM1, SST, STIM1, SULT1A1, TBX15, TCN2, TECTB, TEK, TIMM23, TNP2, TNS2, TNXB, TOMM22, TRAPPC1, TSEN34, TTR, TXNRD1, TYMS, TYRO3, VPREB3, WDHD1, YBX1, YIPF3, YWHAB, ZBTB16, ZRSR2
